Gene lists read by software from the paper's tables and supplementary files (Rummagene). Names were converted to human gene symbols, whatever the organism studied; row order is not kept.

Genes (6): GRIN2C, LSM14A, AR, GPAT2, ATF7IP, RNF20
Column: 41598_2017_Article_17162.nxml--Gene
Caption: that each tumor harbored between seven and twenty-five mutations (Table 2). The average of 1**6**  WES identified 25 variants in COA/UAB-14. Information on each variant (mutation) including gene name, mutation location, mutation type, and known functions/pathways of normal gene productCROCCRHOQGPAT2CRIPAKUTRNDOCK5PSKH2RNF20SUFUMUC2KRTAP5–7CCDC83ATF7IPLYSMD4AATFKRTAP4–8KRTAP4–9GRIN2CONECUT3MYO1FCYP2A6LSM14AAR

Paper: PMC5736554
